Paper: PMC8084951
Source: Rummagene, which extracts columns of genes from supplementary tables. Genes are given as human symbols even where the study used another organism, and not in the table's order.

Column: 41598_2021_Article_85169.nxml--Gene1
Caption: for the AA models. For AA models, there were 20 pairs with OR ≥ 1.**3**  SNP interaction pairs with a large effect size associated with prostate cancer aggressivenessVEGFCITGB3FN1CAVIN1TRIP6LRRK2BMP2LOC107987087: RASEFRASGRF2COL4A2:COL4A2-AS1FGFR2COL4A1COL4A2
Genes (11): BMP2, CAVIN1, COL4A1, COL4A2, FGFR2, FN1, ITGB3, LRRK2, RASGRF2, TRIP6, VEGFC

Column: 41598_2021_85169_MOESM1_ESM.docx-0-Gene1
Caption: of PCa aggressiveness. The relationships for these KLK3 SNPs are shown in Supplementary Fig. **S1**  Supplementary Information
Genes (15): ABCB8, ANGPT1, COL4A1, DEPTOR, FGFR2, ITGB3, KPNA3, LTBP1, MAPK1, NOS2, NRG3, RASAL2, SLC25A45, TFPI, TGFA

Column: 41598_2021_85169_MOESM1_ESM.docx-0-Gene2
Caption: of PCa aggressiveness. The relationships for these KLK3 SNPs are shown in Supplementary Fig. **S1**  Supplementary Information
Genes (9): AR, CDH13, COL4A2, CYP17A1, JAZF1, KPNA3, MAPK1, OXR1, PRKCA

Column: 41598_2021_85169_MOESM1_ESM.docx-2-Gene1
Caption: of PCa aggressiveness. The relationships for these KLK3 SNPs are shown in Supplementary Fig. **S1**  Supplementary Information
Genes (21): ABCB8, ANGPT1, ARHGAP25, BCO2, COL4A3, DAPK1, FN1, ITGB1, KIF26B, KLK3, KPNA3, LTBP1, NOS2, NRG3, RASAL2, RIPK2, TFPI, TGFA, TMSB4X, TOX, VAMP8

Column: 41598_2021_85169_MOESM1_ESM.docx-2-Gene2
Caption: of PCa aggressiveness. The relationships for these KLK3 SNPs are shown in Supplementary Fig. **S1**  Supplementary Information
Genes (12): AR, CDH13, COL4A2, CYP17A1, JAZF1, KLK3, KPNA3, MAPK1, NOS1, OXR1, PCCA, PRKCA

Column: 41598_2021_85169_MOESM1_ESM.docx-6-Gene_Exp
Caption: of PCa aggressiveness. The relationships for these KLK3 SNPs are shown in Supplementary Fig. **S1**  Supplementary Information
Genes (18): CHURC1, CLASP1, EFHB, EPHB1, FGF1, GMPR, HNF1B, ITGB6, JAK1, KLK3, MGST1, NEBL, PDCD6IP, RALB, SLC25A21, SRD5A2, TMEM185B, USP40
